Source: Rummagene, which extracts columns of genes from supplementary tables. Genes are given as human symbols even where the study used another organism, and not in the table's order.

Genes (418): HLA-DRB1, C6orf62, SERTAD1, HMGXB4, MNDA, FOSB, TRIM28, FYN, ACTB, S100Z, HLA-DMA, CXXC5, HBA2, JAML, BAG6, PLAUR, HBB, PBRM1, PFN1, KLF4, ARHGDIA, RREB1, RPS5, LSP1, NR4A1, KLF6, FBXO33, MPHOSPH8, GTF2I, PIM3, MOB1B, RIT1, PTAFR, PPP1R12A, STX3, RIOK3, TIMP1, UPP1, GPR155, ING1, SPOP, OGA, LILRA5, PELI1, AKNA, DNAJC2, S100A11, RPS6KA5, SLC30A1, FRMD4B, RAB11FIP1, IGSF6, IL2RG, ERBIN, ZNF148, CHD2, VAMP5, TMPO, RASSF3, ATF7IP, ZFP36L2, RFLNB, HNRNPF, OAS3, MT1X, TNFSF10, EGR1, TNRC6B, CD33, VPS35, APEX1, IL17RA, TRAF3IP3, RPLP0, ARL6IP4, CASP2, CDKN2D, CLEC2B, TXNDC11, UBALD2, NACA, STAT6, AKAP10, RAB10, PYGL, PIK3R1, ITGAL, CTSD, ZFP36L1, RESF1, CHMP4B, ASAH1, DDIT4, HLA-DPB1, PLEK, IVNS1ABP, TMCO1, CAMK1D, ACTN1, OGFRL1, N4BP2L2, ZNF207, TMEM144, RPS6KA3, IFI16, TSPAN3, STEAP4, MAP3K8, EEF1B2, HBA1, PGK1, GABPB2, NSA2, VCL, BIN2, RTF1, PACSIN2, PHACTR1, HINT1, CARD19, UBE2Q2, PRKAG2, FTL, ADCY7, ARAP2, DUSP1, BTG1, PIK3CG, AQP9, GNG5, S100A9, GGNBP2, ELOB, SNX27, YIPF4, RPSA, H1-0, GZF1, TSC22D3, PIM1, CREB3L2, ZKSCAN1, NBPF19, GIMAP4, RLF, MBNL1, S100A8, MAP4K4, H2AC6, STK10, PTPN6, GABARAPL1, IL13RA1, HMGB2, ADISSP, HIPK3, SRSF10, SYNRG, IER5L, SCYL2, SLC3A2, ARRDC1, PLEKHM2, WSB1, CDK13, RGS2, MACROH2A1, IL6R, TNFAIP8, MARCKSL1, RAB27A, IST1, PTEN, KLF11, NPM1, RELCH, H2AC20, ALOX5AP, MYL6, IRF8, GSN, HLA-DRA, TNRC18, SMARCE1, IKZF1, LCP2, BRI3, MYO9B, GOLGB1, CCNL1, ACER3, TAPBP, CREB1, MBD5, CCT5, PRMT2, IL1B, MAPK14, TMEM170B, TUBA1A, RPL37, PLEKHB2, ATP10D, IL10RA, GMFG, NRIP1, PUM2, SPN, FUS, EZH2, SLK, NFKBIE, HLA-DQB1, PRKX, RB1CC1, CORO1A, HNRNPA2B1, FGL2, ZC3H13, SHPRH, RAB8B, MAT2A, PPIA, TMSB4X, RPS3, RPL27A, GADD45B, G0S2, S100A6, PTK2B, ANKRD49, IFRD1, STK17A, IER3, PADI4, HLA-DQA1, SPAG9, CD36, ZFP36, CEPT1, SYF2, ACAP1, RASGEF1B, HK2, PRDX1, WWP1, HMOX1, SRA1, ARID4A, FOS, S100A12, JUNB, PNRC1, HTT, LRRK2, DGAT1, DYNLL1, SQSTM1, CENPC, CFLAR, HNRNPAB, SGK1, NHLRC2, MS4A6A, FBL, NABP1, MS4A7, B2M, TTC14, FOXP1, RSBN1L, SAMD9L, VCAN, GRPEL1, ARL4A, RPS11, ARHGAP30, GCH1, NCF1, POU2F2, IFI30, CLTA, DNAJB1, H4C3, LONP2, ADGRE5, CLEC10A, SERPINA1, SNX10, LPGAT1, FCAR, FAM111A, EEA1, HDAC7, ITGAX, BTK, JUND, CCDC59, BEST1, APAF1, CEBPB, KANSL1, AIF1, MIDN, DDX17, HACD4, RBMS1, ANP32B, ZSWIM6, BCL2A1, CYBC1, THBD, TAOK1, DNASE1, GOLGA3, NPC2, ACTG1, FRY, CDC40, ATM, MAVS, GRINA, PHACTR2, CIRSR, MYOF, HLA-DPA1, EHD4, SMAD7, CD74, MBP, PTBP3, MEF2C, ITM2B, MEGF9, ID1, IFITM2, SOCS3, MGST3, NINJ1, PEBP1, MT2A, PABPC3, RIPOR2, NFKBIA, LYST, FABP5, MAPK1, DBNL, ZBTB43, MAFB, ZNF644, VEGFA, CIITA, SYNE1, PAG1, CDKN1A, FKBP5, RGS18, GBP1, IER5, SEM1, CCPG1, FES, XBP1, AKAP9, PLXNC1, DGKZ, PHF21A, FBXL5, HIF1A, WDR43, PAK1, TRIM56, BTG2, AHCTF1, MAP1LC3B, ZNF281, ID2, BHLHE40, DUSP6, TLR4, ZBTB44, RPS27, MGAT1, TBK1, CAP1, STK17B, CCDC88B, DAPP1, HDAC9, MCTP2, ABHD5, CHD1, FOXN2, TLE3, OXR1, H3-3A, PEA15, CX3CR1, BASP1, CCND3, JUN, STX7, SPI1, JAK2, CD4, KLF2, CHMP1B, PLEKHA2, TREM1, RASGRP4, LNPEP, PLXDC2, SAT1, APOBEC3A, BCL3, REL, CERT1
Column: 41467_2024_54290_MOESM11_ESM.xlsx-Supplementary_Data_9-Unnamed_3

Genes (1973): TNFAIP8, MRPL14, ARFGEF2, GADD45GIP1, HTRA3, NDUFB9, GNA15, RHPN1, ATP1A1, MIB2, MEST, SEM1, CLU, MTDH, ENTPD4, ETNK1, CCDC91, VPS35L, ZFPM1, NCOA7, CCNL1, OSTC, DNAJC8, TOMM20, RRBP1, MAN1A2, AP2A2, BAZ1A, IGBP1, RAB1B, AATF, CACNB2, ADGRG6, ANKRD10, MAZ, CEP41, SURF1, SEC13, JARID2, ABCA5, NOC2L, HIVEP2, TOMM7, XRCC5, ZNF292, YTHDF3, PSMB8, SELENOP, ATP5F1B, UQCRC1, ORMDL1, PSMB3, MTPN, ZBTB1, DDOST, SH3KBP1, HIVEP1, FNTA, BCLAF1, CD69, USP25, TSPAN3, PRPF6, MZT2B, SKAP2, MYG1, UROD, BRD7, HEXB, KAT7, TRIO, MRPL4, SLC2A5, ARL6IP5, SNRPA, SREBF2, LSM7, TOMM40, CALU, CTSS, MBTPS1, NDUFA13, TMX3, NBL1, CEP126, HLA-C, IGSF10, PRRC2A, BAZ2A, LYN, ATP2B1, AHCY, SHOC2, COX20, DNAJC10, CMSS1, PTGR3, TRIM44, EIF3D, HGS, VDAC3, HIPK2, EIF3M, GLOD4, MRPL16, SNRPF, TSPOAP1, COQ10B, DDIT3, DNAAF4, SRSF8, REST, KRT8, CLSTN3, GALK2, CHIC2, STOM, MRPL33, WDR33, CCDC42, C6orf62, KLHL9, CPT1A, P2RY8, NKAP, RPF2, UBE4A, ADA, PTPN18, ZFX, RBM4, ACOT13, AGTRAP, PMVK, JMJD1C, ATP2C1, NUDT4, CSTB, APOL6, KANSL1, KDELR2, ENOPH1, HSBP1, CREB5, AKAP13, NAV1, POP5, AMD1, BEX2, MIS18BP1, SOD1, DST, RSF1, HLA-DMA, TRAPPC3, SYNE1, HEMGN, CTNNB1, PPP4R3B, UFSP2, PTPN6, RNF145, TRAPPC8, KMT2A, KARS1, LMAN1, DHX9, UBE2G2, FAM204A, MED28, PPP1CC, ID2, FBXO38, ECHS1, KIAA2013, MBD3, PSMB6, TMEM238, PLEK, COX5A, SNAP23, PUF60, EEF1E1, SMC3, SLC39A10, SRGN, USP9X, MAP1LC3B, MAP4K2, GSK3B, GSTP1, FYB1, HERPUD2, HERPUD1, RAP1B, PRDM2, HMGN1, TMEM91, CDK19, INPP5D, SP3, CORO1B, ORAI3, BCR, OLA1, UFM1, TET3, TMEM126A, PSMA2, GRHPR, POLB, ZNF106, TCEA2, RAB22A, CTDNEP1, MRPS23, CLPP, ZFP36L2, PDIA4, ARHGAP30, ACYP2, SIN3A, MXI1, DPYD, SEC11A, REPIN1, INAFM1, KATNBL1, AP1G2, PHF11, ADGRG1, CTNNA1, MOB1A, ZNF219, CAB39, PDE4B, LCP1, HLA-DQB1, CHD1, SGF29, TPR, TMED10, FTO, IP6K1, ATN1, UBE2D2, DCTPP1, YPEL3, CSPP1, ADAT2, PER1, ZNF514, ERP29, SRP14, CDC50A, MT2A, ZZEF1, SARAF, TMEM248, LIMD2, PRDX6, GOLM2, NMT1, EIF1, ACP1, GPM6A, C12orf75, METTL14, MAPKAP1, HNRNPA1, KRTCAP2, BBLN, RBM38, AHSP, PSMC6, IGLL1, C15orf61, COPB1, RBM33, CEP57, BMI1, USP3, FOXO3, SELENOT, XPO1, CERS6, PDE7A, SMARCB1, ATPAF2, MICOS13, TIPRL, TMEM243, CDKN1C, PGM2L1, IFRD1, H3-3B, SPCS2, CIMAP1B, NDUFC2, CCDC88A, MYL12A, SLC4A7, ARPC5, LCN6, SCAF11, ZNF880, PRMT1, NPDC1, ACAP3, MIDN, YIPF6, RGS18, SLC25A24, SSBP2, IQSEC3, ODC1, TGFBR1, RLF, MIA3, NBDY, FBXW7, PI4KA, PPM1G, CYC1, CLTA, PPIG, MEF2A, TIMP1, C5orf24, DGAT1, PRELID3B, HPS3, RRP7A, HNRNPD, NKAPD1, COL4A5, WIPF1, CSNK1E, LYST, ROBO4, CBFA2T3, MPDU1, TBC1D23, PSMA7, PDLIM1, CCT2, TPGS1, UQCRQ, RIOK1, DGKD, BUB3, ANKRD12, ARPC3, YME1L1, PAK1, H1-3, MRPL57, TXNL1, SERF2, STXBP2, SUPT16H, PARP15, GRK3, BRD2, TMEM94, MRPL23, VPS37A, CDC37, PDS5A, MLC1, HAT1, RAC1, NUP188, CHCHD1, CMPK1, HSPH1, SUN2, INTS3, NUDT3, CCNH, TRMT112, GSPT1, GNPAT, PAN3, MYLIP, C22orf39, OS9, DHFR, H2BC5, MARK3, PSAP, REC8, CD37, NDUFS5, USO1, LYZ, SAT1, HMGN3, ACSS1, NDUFB11, TXN, ZNF445, SDHC, PRKCB, YBX1, SLK, ZFR, NOVA1, PTPN1, PGGHG, BIN1, SLC25A28, FLI1, CLDND1, RNMT, HBB, ZC3H13, MRPL11, UBE2Z, ANKRD36B, MIB1, IBTK, CHCHD2, H4C3, TNPO1, CSDE1, POLR2J, ATRAID, CCNL2, UBE2W, PTK7, PSME2, TGOLN2, CPSF1, MTCH2, PRKAR1A, PIK3AP1, ZFPL1, SLIRP, APH1B, ATAD1, HARS1, CALR, ZNF618, GNA13, MRPL24, ALDH3B1, GPX4, SS18L2, ATE1, GAK, AK9, PSMD6, CHORDC1, TMEM14B, KDM5C, DYNC1LI1, LSM12, GRB2, OFD1, RANBP1, PALM, HNRNPA3, LGALS3BP, PAG1, MSL2, MSRB3, SH3BGRL3, AGO2, TAGLN2, EMG1, ARPC2, SRSF4, RAP1GAP2, TMEM147, ZNF428, KLF13, METTL17, LITAF, AAK1, GTF3C3, NFATC3, BEX1, NPM1, DNAJC9, SLBP, WDR82, PARP9, RUNX2, KRIT1, RAB14, C1D, C1QBP, UTP6, LRFN4, CYB5A, EEF1B2, PRKD3, MNT, HINT2, ATP5MC3, EMP1, BPNT2, MGA, HDDC2, PDCD5, EIF3A, BTF3, VIM, NFE2, TYW3, PAM16, BROX, DBNL, PITPNB, HNRNPU, ISOC2, SEC11C, MED10, DENND5A, IDH3A, PAFAH1B1, ELK3, HOOK3, PRPF38A, SNRPE, KIF5B, PTGES3, CLIP1, ARID1B, CUL1, MRPL45, PRKDC, NBAS, GLUL, OSBPL9, EIF5, SLC25A3, AIF1, LSM3, PGLS, R3HDM4, NEDD8, RB1CC1, IFIT3, A1BG, NUP50, DELE1, USP10, TMX1, DNAJC7, PKN2, MSN, NMD3, TSC22D3, GID8, FBRS, CD74, MGAT1, ITGA4, PRRG4, LPGAT1, KBTBD11, SERPINB1, TRIM28, PSPC1, FBXO22, TMEM258, AKR7A2, PCSK7, CHPT1, ADNP, NAA15, KDM6B, ISYNA1, SC5D, SERPING1, STIM2, CHD6, FBXW5, RUNX3, KHDRBS1, PPDPF, UBL5, WNK1, RO60, PPP4R3A, HNRNPH1, COX7B, VDAC2, WDFY2, FCHSD2, AP3B1, DOCK5, TAF10, HNRNPF, TMOD3, CELF2, DCAF5, ERH, NR1H3, BCAS2, SMIM8, R3HDM2, SLC25A37, KCTD20, B2M, AREG, ZNF281, TMBIM4, NSUN6, GET3, SMN2, ZMYM3, UBE2V1, RGL4, TTC19, ARL16, NHLRC2, CNTRL, IMPA1, CDC123, TMED3, MED23, BICD2, HSF1, FUS, ALDOA, OXR1, GLRX5, ADD3, TMA7, PTPRE, SETD2, TFEC, LDAF1, MRPS5, NSUN3, ATXN2L, AHDC1, RSL24D1, CSTF3, MDH2, NGDN, HSP90AB1, POLR2H, RBPMS, CYB5R4, SOCS4, GLS, RBIS, PRR5, IER3IP1, RAB6A, INF2, MGST1, RAPGEF1, GYPC, NUDCD2, SAMSN1, PRR14L, EIF4A3, TXNIP, HDGF, LYL1, SLC25A13, TM9SF2, LENG8, RESF1, ATF6, PLEKHJ1, TRMT11, NAALADL1, INO80E, TALDO1, MBD2, SRSF9, RNASET2, PLEKHA5, HINT1, EPHB6, UBE3A, PUM2, ANO10, VAT1, TNFAIP2, CSF3R, RGP1, MAFG, ANAPC15, API5, EPM2AIP1, EML4, EML3, BLCAP, PIK3R1, CENPC, TPM1, CALM2, MBP, IL32, PPT1, TPM4, EGFL7, SRSF7, LRCH3, MRFAP1L1, GATAD2A, TIMM9, SSBP4, CD109, TCTN3, RNF115, METAP2, TIMCC, SLC39A4, PAK2, PRR14, CIAO2B, ATP5PF, NDUFV2, GNAS, TMEM167B, RAB2A, FAM193A, TSC22D1, NT5C, SMIM20, DNAJC2, ROCK1, LDLRAD4, TFG, YARS1, ARRDC3, MLXIP, EIF3E, BID, PCBP2, PPP1R10, CAPN1, EIF2S1, TRAM1, DTX3L, MED13, CD53, FTL, TACC3, GNB5, SUMO1, STAMBP, PRP4K, MPIG6B, WIPI2, NSD3, MRPS21, HSH2D, PHF6, CORO1A, IFITM3, ADH5, FAM111A, LASP1, STAU1, EPSTI1, SKAP1, HNRNPR, SOD2, CCDC25, H2AC6, BRK1, ETV6, LAMP2, CCS, CHD9, CNN2, HSPB1, UBA2, SSH2, RIPOR2, PRRC1, DYRK1A, RPLP1, TUBB4B, SIK3, MPHOSPH8, ARMC1, PNRC1, HYCC1, EIF3H, USP24, CWC27, ATF4, FAM53B, HNRNPL, IFT25, PHIP, CKLF, NEK7, DUSP1, PSMA6, SMC1A, ARFGAP3, COX14, WDR43, ZDHHC21, RNF4, RAB32, CLDN15, PSMB1, PCLAF, PDCD7, TMEM219, SYNJ2BP, ZC3H3, EIF3J, COX6B1, LAP3, MRPS34, RCC2, SLC25A1, MAGED2, PCNP, AMPD2, IVNS1ABP, COX17, MSRB2, NTPCR, RABGAP1, HSPA5, BEX3, CLK4, ELN, TFPI, EFTUD2, PDK1, PTRHD1, COX5B, AGL, TMEM256, ZBTB7A, STARD10, USP1, E2F4, MAN1A1, PDIA3, JMY, PANK3, TMEM154, NDUFA5, SMG1, HLA-DPB1, SPRY1, PELP1, ZNF24, POLR3GL, PCNA, STK24, PRMT9, EIF2AK2, IDH2, C8orf33, UBE2E1, PCNT, MTREX, MYO5C, NDUFA3, IMPACT, REEP5, SSR4, GOLGA8A, HLA-DPA1, DACH1, SNRK, HLA-DRB5, SUZ12, SSR3, H2AJ, FHL1, FBL, WDR83OS, UBL3, PTP4A2, VPS29, NDUFAB1, DUS1L, TANK, FKBP1A, NUFIP2, AGPAT2, PIN4, HNRNPA2B1, FCGRT, SLC43A1, TBCA, RLIM, NDUFB8, PRR7, ASPSCR1, MPPE1, LSM6, PCNX4, MRPL22, TDG, RBPJ, BANF1, PRPF40A, NME1, IKZF1, RNF166, INPP4B, VMP1, LAMTOR1, MRPS16, ELMO1, CEP152, CFAP68, NUB1, PSMD12, ZBTB25, NPRL3, RTRAF, SLC2A4RG, CSK, CKAP5, MCM3, VPS51, SNRPC, ARPC5L, BRAF, ROBO3, HBD, RBM39, RCN2, EEF2, SCARB2, ATP5MG, SAMD1, MPHOSPH9, ZNF593, ITCH, PSMD7, SPINK2, DPM3, MAP4K5, ECHDC1, EIF4E, ALG5, FRMD8, MDM2, MCM7, NDUFB1, FABP5, FRG1, ZC3H7B, GRAMD1A, YWHAB, NRBP1, COPA, PRKACB, RAP1GDS1, INPPL1, RBM3, HLA-A, ARRDC1, KDSR, TWF2, PPP2R5E, PTPA, TSG101, RTL8A, BUD23, NUP54, RRP1B, METAP1, COX11, MAPK6, P2RX1, TRIM8, IARS1, CD2AP, COX6C, RNASEH2B, DYNC2I1, ABHD17A, APLP2, PDIA6, ATP6AP2, LBR, NME2, SLC3A2, ERGIC1, ZNF430, PPP3R1, FAM234A, RNF216, TPI1, NSMCE3, RERE, SELENOS, SCAMP2, ITGB1, TRAF3IP3, DDX3X, ATP5MK, QKI, LKAAEAR1, HBA1, RBM42, RANBP2, AKIRIN2, USP22, TLN1, PTTG1IP, NSF, VOPP1, SAP30, PDLIM7, MPHOSPH10, IFI16, PRDX2, TMPO, ZNF738, KDM5A, SSB, PGD, TMBIM6, EFR3A, CA1, CYLD, CCL5, TUBB, RASAL3, DDX50, RBMX, NUCKS1, PPP2R3C, MAP4K4, RER1, SRP9, FAM91A1, POLR1D, MRPL52, CAPZB, NDUFB5, MZB1, TAX1BP1, PKM, ZC3H8, POLR2L, EDF1, MAPRE1, ASXL2, CHPF2, CACYBP, ZNF32, DNAH14, SLC25A5, ZDHHC20, DDX41, ACTB, PTCH2, MYCBP2, CPVL, ABTB1, TPGS2, ANXA2, DCTN3, INSIG1, NFKBIA, MRPS12, DCTN6, KAT6B, SUMO2, KNOP1, GNB2, TMSB10, LDHB, MEIS1, IGF2BP2, ATP8B4, VDAC1, MCM4, FUBP1, SNX1, SKI, PGAM1, CALM3, XRN2, IDH3G, SLC38A1, MYH10, PPIP5K2, GCSAML, NFIL3, RBM26, RAB13, PNPT1, ZEB2, ROMO1, C19orf81, ALG13, PHF12, TUBA1A, HOXA7, DYNC1I2, MAP2K2, ETHE1, DHX32, BDP1, PPCS, IFI6, PRNP, FAM117A, CDK5RAP3, CEP83, WASHC1, PPP2R5C, ANXA4, MORF4L2, H2BC21, B4GALT1, RBM6, ETF1, EREG, CDC14A, PJA2, STK17B, APBB1IP, RBMX2, FUNDC2, APRT, TRAF5, ATF7IP2, VPS13C, ADAR, SH3BGRL, CAPNS1, WDFY4, SMS, SRI, FOSL2, NRIP1, NSMCE4A, MRPS33, AHI1, HEATR5B, KRT18, ZNHIT3, GNLY, METTL9, SRP72, CIITA, EIF2S2, COX7C, MMP24OS, CTBP1, CEBPZ, IGFBP7, CALCOCO2, HERC4, SSR2, CCDC171, TRIM22, LAMTOR2, CD46, LTV1, SPNS2, EMP3, EIF3K, H2AC20, RBM23, SMAP1, VEGFB, YY1, NICOL1, ANP32B, ACTR2, DNAJC15, CITED4, ANXA1, APH1A, ERGIC3, NDUFC1, NUCLEOLIN, ERCC1, EVI2B, M6PR, LPP, MRPL18, GOSR2, TBL1XR1, ATP6V1G1, CAVIN1, NDUFAF2, MTERF4, LAG3, CXCL2, SLC20A1, TRAK1, KEAP1, ILF2, DUT, PYURF, PPIH, DGCR6L, NIBAN1, CAMK2G, SMAD2, NME3, JADE2, CARD19, TNFSF13B, NBEAL1, ZNF708, FTH1, UBAP2L, CLDND2, PSMC1, ATP11B, ID1, YWHAZ, PFKL, SRSF11, DAP, WDR6, RFX5, PTGER4, PPM1B, LMNA, RTF1, RDX, JADE1, LGALS1, H2AC19, INTS2, CNOT2, OAZ1, NDUFA7, ZNF652, THRAP3, DPPA4, TMEM181, POLR2M, HSPE1, PLCG2, PNPLA2, IFT122, HLA-DQA1, SETX, H1-10, GATA2, HGF, PRSS57, ATL3, AKT1, AHNAK, FBXO9, ORAI1, NDUFS7, PABPC1, PFN1, USF2, ELK4, TMSB4X, ARHGEF2, UQCRB, SCAND1, CALHM6, ST8SIA4, MINDY2, ARLN, ZC3H7A, RAB5A, CBL, CISD2, SRM, GLRX3, RBM5, ATP5MJ, CDH9, AGO1, GNAI3, IL6ST, CCDC14, ZMYND8, MXD4, KPNA2, DNAJC4, PLD4, ZFP36L1, FAAP20, RNPEPL1, TERF1, PIKFYVE, ATP1B3, DUSP23, SUN1, MAN2A1, OBSL1, DKC1, SLU7, ACTG1, SF3B2, EPRS1, C1orf162, SOCS2, DR1, TENT5A, RAVER2, PHB2, PEX26, MDH1, SLC38A2, ESF1, CREBBP, UBE2D3, FSAF1, ANKRD36C, YWHAH, SOX4, SCRN1, PRRC2C, CLSTN1, MRPL34, MAP7D3, ERP44, DSG2, MTX1, MLEC, ARMH1, LUC7L3, BLOC1S6, CRHBP, FKBP11, ANKRD44, DBI, VPS39, BAG1, STK3, EP400, UQCC3, VBP1, MRPL1, CST3, TSPAN14, NUP107, COA4, IFITM1, COX16, LTBP4, CRIP1, FMC1, SNRPG, TCEAL4, BRD3, VPS35, HDAC5, FKBP5, TMC6, ZCCHC3, URI1, PGGT1B, MOV10, MAP7, GLG1, ADAMTSL4, SH3PXD2A, MAPK1, BCAT1, SEL1L, CANX, TMEM14C, RNASEH2C, YBX3, RPN2, MRPL51, KAT8, IP6K2, SLC25A36, ZNF385D, TOX, HSP90AA1, SON, ACTR3, GMFG, IRF7, OSTF1, SQLE, KIF2A, BLOC1S1, FYN, DDX54, DYRK2, GHITM, GCC2, TMED5, NDUFA2, NDUFA1, JUP, CXCR4, PLAC8, MRPL43, IAH1, EEF1D, DOCK10, TMEM192, COX7A2, LCOR, GRINA, GLYR1, LTC4S, CETN3, SCHIP1, RXFP1, ZNF76, FERMT3, LST1, DMAC1, NUP160, CDK12, FHL3, ARF5, ARF6, ETS1, FLNA, CEP95, EIF3I, HSPA8, KTN1, PSMD8, CCNDBP1, ADAM28, ECI2, CDK10, TSPAN2, RIPK2, ISCU, VPS8, EPS15, FSCN1, ASCC2, OTUD1, TXNL4A, MAPK14, SDCCAG8, N4BP2L2, EIF4A1, ZNF302, FGFR1OP2, FLOT1, NIPSNAP3A, SYTL1, LSP1, FBXW2, SETD5, ZNF711, CPSF6, AP2B1, PAFAH1B3, YWHAG, ZNF358, CAPG, PPIL3, ABR, DEK, KIDINS220, PPIA, ATP2A3, SAP18, JPT1, FAM78A, PARK7, HLA-DMB, FAM107B, PCMT1, TTF1, KIAA1143, ADAM10, DYNLL2, TPM3, TFDP1, PPP6R2, CD79B, COX7A2L, PA2G4, PURA, SP100, SCRN2, C9orf72, ACAP2, THYN1, ACCS, TMEM65, ERBIN, IER2, VCP, ITGB2, PDHB, ANKRD11, TGIF1, DRAM2, REL, RBX1, PET100, HMBOX1, SUPT6H, VHL, PNISR, BOD1L1, WDR48, HAX1, SMC4, DENND6B, PPWD1, SSR1, LRPAP1, NOA1, MEF2D, SIPA1, DDX46, CUL3, FADS2, UTRN, RALA, CD52, PODXL2, SLC25A11, KLF16, RNF10, CPXM1, PIP4K2A, SMAD1, DYNLL1, OST4, WDR26, KLF10, ZFP36, HLA-DRA, CCDC85B, PDCD2, TASL, PIM1, UBE2Q1, ZNRF1, PRPF19, IL2RG, NCBP2, ERO1B, ZYX, PTGIR, KAT2A, LPAR6, RABGAP1L, ATP6V0B, EZH2, DENND10, RPSA, TRIM33, BCL11A, TPSAB1, PPP2R3B, PCBD1, SDCBP, GNPDA1, OSBPL1A, PRDX5, TMEM165, MRPS27, GAPDH, EIF3F, IFITM2, PSMB5, S100Z, ZNF254, CAP1, MOB4, SNAPC1, ATP5PD, PARP8, BCL2, MZT1, POM121, BAALC, LDHA, RBM14, SELENOF, ITGAE, EIF3G, MAGOHB, UPF2, PPP1R35, DIAPH1, BORCS7, MLLT6, TRPS1, RTCB, NECAP1, LTB, TPST2, PDCD6IP, TUFM, CASP1, DYNC1H1, CYCS, HNRNPAB, APOLD1, SFR1, RPAP2, TERF2IP, GGCX, YLPM1, WDR49, ICA1, NAA38, SNRPA1, CPA3, RPAIN, STAG2, PIN1, HCFC1R1, RBM22, TAF11, ARF1, RNH1, RSL1D1, FDPS, CD59, TRPM7, ABRACL, GOLGA8B, CASC3, GKAP1, SSBP1, TMEM170A, IMMP1L, TCF12, NUMA1, NASP, PGK1, SMARCA5, TAF7, UHRF2, MTHFD2, TRIOBP, GOLGB1, CIAO2A, CDC42SE1, PARP16, CDC73, RICTOR, SHARPIN, MACROH2A1, PRPF38B, CKS2, ATP6V0E1, STK4, ADCY7, MGST3, PADI4, BTG1, TOMM5, KPNA6, RNF181, FASTKD4, RNF213, PSENEN, PLIN2, CNOT9, ITGAL, ARID4B, TLE5, SUB1, MYO15B, LZTS2, EGLN1, TCF4, ALKBH2, VMA21, ISY1, CPNE1, PHB1, MBNL1, PRH1, CHRM3, TYMP, SUPV3L1, WDR13, DYNLRB1, RPLP2, PIEZO1, RNF24, CARD16, MKNK1, GSN, ATP5MC2, CRCP, BEND7, ATM, SUPT3H, ANKS3, SRSF3, RAB5IF, GALNT2, CLK1, CWF19L2, PRKCSH, DENND6A, PITHD1, PRAM1, RHOA, ATP5IF1, NDUFB4, LSM10, PAXX, H1-4, LYRM2, SF3B6, PHF3, SMIM26, SPECC1, SLC75A1, HSD17B10, SASH3, TMEM263, NAA50, ITM2B, FAU, TNRC6B, CHURC1, RSRC1, TRIM24, RPA2, PSMG1, TMED8, ARL6IP4, ATP5ME, HBA2, NFKBIZ, FASTK, RBMS1, PTMS, SUCLG1, SRRM2, ANKRD28, RAPGEF2, TCEAL9, ZC3HAV1, TNK2, HNRNPUL1, CCT5, RAC2, CHD3, LMAN2, PFDN5, SLTM, NUDT1, SDHD, SIVA1, CFDP1, TLE4, DENR, UQCR11, ATP5MF, RARS1, TMEM59, SYNRG, CNN3, MACF1, HSP90B1, CLPTM1L, CSAD, SQSTM1, UQCR10, STK38, TTC32, BLTP2, KIT, CDK2AP2, RBM25, CLIC1, PUS1, SUPT4H1, TIMM44, IFT57, AVP, TRABD, NCOA3, BTG3, SKP1, AKNA, DAPK1, DIPK1B, HGSNAT, TMF1, JUN, PPP1CA, ZHX1, ATOX1, LRRC59, RAB5C, IPO8, ELOB, SF3B1, MIF, FKBP3, RAN, FKBP8, THUMPD2, BRIX1, ATP6V1F, TNFRSF1A, JUND, REXO4, AZU1, COA1, CHST12, NKG7, CALM1, LAPTM4B, SNX2, ICAM3, PRDX3, DUSP11, NOP53, CHMP3, STX7, ZNF493, UFD1, KCMF1, TOPORS, MTLN, SREK1, SIL1, TANC2, CFLAR, CHRAC1, MZT2A, TMEM134, CENPX, LYPLA1, TSTD1, RAP2B, CNTROB, ATG4B, C2orf68, ME2, AKAP9, NCOA1, NF1, GRN, DGKE, ZNF394, NUDC, INSR, APOA1, ZNF207, PSTPIP2, CDC42SE2, SNRPB2, LMNB1, MYO1F, EZR, H2AZ1, HEBP2, PTBP1, ANP32A, H1-0, MBOAT7, VASP, MYL6, GLRX, ZNF521, SYAP1, HIKESHI, SYNCRIP, CD55, RBL2, HECTD1, INO80B, ALDH18A1, OGT, TESPA1, TUBA1B, CSGALNACT2, CALCRL, GOLGA4, SP110, PIM3, SYCE1L, CD47, WDR1, PECAM1, SPART, PPP1R12A, APOBEC3G, DUSP10, POLE4, PLXND1, CTBP2, SNX3, HIF1A, FPGS, DECR1, TRAPPC2L, RING1, AP2M1, CTSB, ZSWIM7, TZMP1, EMB, CCT3, MDN1, SNRPD1, MRPL36, XAF1, TYROBP, N4BP2, HOXB4, SNRPD2, STMN3, EMID1, PSMF1, CNOT11, LSM14A, SPPL2B, ARPC1B, DHX40, DNAJC3, RAB10, RNF126, DDB2, BIRC2, SPATC1L, ZNHIT1, NSA2, LRCH4, SH3YL1, HDAC10, POU2F2, MPO, EFHD2, C6orf89, LEPROT, CAST, ZC3H4, TMEM98, ZFC3H1, CD99, FBXO34, ARRB1, EIF4G3, PRKX, CERT1, CCDC12, CTSZ, EIF4EBP2, APMAP, PSMD1, MAT2A, CTSC, CAMLG, SFT2D2, DDX60, MCL1, MPV17, ABCB1, MYO1G, AKT2, SYMPK, HSPG2, CDK4, PIGP, NCOR1
Column: 41467_2024_54290_MOESM13_ESM.xlsx-Supplementary_Data_11-Unnamed_3

Paper: PMC11561093 (part 2 of 2)
